Paper: PMC12215738
Source: Rummagene, which extracts columns of genes from supplementary tables. Genes are given as human symbols even where the study used another organism, and not in the table's order.

Column: 41698_2025_Article_1001.nxml-Table_1-Gene
Genes (10): ARPC1B FOSL1 GAPT H6PD ITGA3 LMAN1 NUAK2 PXN RNF135 SCARA3
